Paper: PMC12066244 (part 4 of 11)
Gene lists read by software from the paper's tables and supplementary files (Rummagene). Names were converted to human gene symbols, whatever the organism studied; row order is not kept.

Column: FSN3-13-e70239-s001.xlsx-2-Unnamed_69
Genes (116): AADACL4, ABCC6, ABCG2, ACBD5, ACHE, ACP7, AGPS, AGXT, ALB, ALDH7A1, ANKS4B, BAAT, BCO1, BIRC3, CA9, CASP8, CASS4, CAT, CNGB3, COMT, CPT1A, CYB5A, CYP26C1, CYP4F2, CYP7B1, DHX8, DIP2C, DLST, DPM1, ENPEP, ERBB3, EXT2, FABP1, FASN, FAT2, FMO4, FPGS, GCAT, GCLM, GHSR, GLIPR1L1, GLUD1, GNAT3, GPCPD1, GPR52, GPX7, GSK3B, GSR, H2AC8, HPGDS, HSPA9, IARS1, IDH2, IGF1R, IGLL5, ISOC1, ITPA, KCNK1, KIF15, KIF3B, KRAS, KRT71, KYAT3, LCMT2, LCT, LMLN, LPA, LPO, MAP3K9, MATK, MED11, MMP1, MRPL46, MYL9, NARS1, NF2, OXSM, PKP2, PLIN3, PLK5, PMM2, PPIG, PRDX6, PRSS12, PSMB9, PSME4, PTGIS, RARS1, RB1, RBKS, RECQL5, RNF181, RPL3L, SCG5, SLC1A5, SLC6A11, SLC9A3, SMAD6, SOAT2, SQOR, SRSF4, STK17B, STYK1, TACSTD2, TAS2R46, TM7SF2, TMPRSS11D, TPST2, TUBA1C, TUBA4A, TXK, TXNDC5, TYSND1, UGT1A10, USP46, ZFAND6

Column: FSN3-13-e70239-s001.xlsx-2-Unnamed_70
Genes (108): ACKR4, ACSS3, ACTR10, ADHFE1, AGXT, AKR1C3, AKR7A2, ALOX15B, AMPD1, AMY1B, APAF1, APOB, ARMS2, ATRN, CA9, CACNA1H, CASP8, CDA, CDK16, CHPT1, CMPK2, COL8A1, CTSA, CYP2C18, CYP2U1, CYP4A22, DIRAS1, EBF1, ECHDC1, EFCAB11, EIF5AL1, ESD, FLVCR2, FOXB1, FOXK2, GBA1, GDF11, GNAI1, GPC1, GYG2, GZMH, H2BC5, HMGCR, HOPX, HSP90B1, HSPBP1, HSPE1, IDI1, IGFBP1, IL17RC, KIF12, KLB, KPNB1, L2HGDH, LIPE, MBNL3, MLKL, MOCOS, MSMO1, MTFMT, MTOR, NCOA5, NDOR1, NMT2, NMU, NUP85, OR8D4, PCCB, PDF, PECR, PGAM1, PHLPP1, PLAUR, PLPP1, POMT2, PPA1, PRKG1, PRSS36, RIOK2, RIPK2, RND1, RNF11, RPL10A, RRN3, SDHA, SLC9A9, SRD5A1, SREBF2, STAT1, SULT1E1, TACR3, TALDO1, TEPSIN, TMPRSS11D, TMPRSS11F, TMPRSS9, TRPA1, TSG101, TUBA1A, TXNDC9, TYMS, TYSND1, UCP1, UGT2A1, UGT2B10, VAPA, VAT1, ZGLP1

Column: FSN3-13-e70239-s001.xlsx-2-Unnamed_71
Genes (113): ABCA10, ACSM4, ACSM5, ACTL9, ADD1, ADRA1D, AFMID, AGPS, ANO1, AOX1, APOA1, CALM1, CDH3, CDK1, CHAC2, COQ10A, CS, CTSA, CTSD, CXCL8, CYP2A13, CYP2A7, CYP39A1, CYP4B1, CYP4F22, CYP4Z1, CYP7A1, DFFA, DHRS4, DIRAS3, DLST, DSTN, ECHDC1, EDNRA, EEFSEC, EIF4E1B, EIF5A, EPB41L1, EPRS1, FA2H, FASN, FDPS, GEN1, GNAT3, GPR85, GRHPR, GUCY1B1, GZMH, H3-3B, HADHB, HAGHL, HBA1, HMGCR, HMOX1, IDH2, KCND2, KCNK5, KCTD19, KLB, KLK10, LDLRAP1, MAPK1, MBTPS2, MDH1, ME2, MED15, MERTK, MTIF2, NLE1, NOVA2, OR10AD1, OR6A2, OTP, PCYT1A, PDSS2, PER1, PJA2, PLA2G4B, PLPP2, POLR1A, POR, PRSS16, RALB, RB1, REV1, RNPEP, RPA1, RPL3, SC5D, SDR42E1, SERPINB5, SLC25A4, SLC36A2, SLC6A9, SLC7A8, SLCO1B1, SNRK, SQLE, ST14, SUMO4, SYP, TCIRG1, THBS3, TMPRSS11D, TPO, TSPYL1, TXK, TYW1, UBA3, UGT1A4, UGT2B28, UTP4, VAMP3

Column: FSN3-13-e70239-s001.xlsx-2-Unnamed_72
Genes (113): ABCC3, ABCG1, ABHD13, ABR, ACAA1, ACAD9, ACCS, ACE, ACHE, ACMSD, ACP7, ACSS2, ACTA1, ACTL7B, AFMID, AIFM3, ALG2, ALG5, ALOX5, APOA2, APP, AQP5, ASMTL, ATP6V1B1, BACE1, CALR, CAT, CCL17, CD1A, CD84, CELA3B, CHD5, CHPT1, CNBD2, CS, CYB5R4, CYP26B1, CYP27B1, CYP4Z1, CYP51A1, CYP8B1, CYTH3, DDIT4, ECE1, EDNRA, EFCAB6, EIF5AL1, EIF5B, ERG28, GBE1, GCSH, GFPT2, GNAI2, GPX6, H1-1, HDAC4, HDAC9, HSD17B1, HSPA14, HSPA4, HSPH1, IGF1R, LACTB2, LIPG, MCM2, MED7, MEOX2, MST1, MTIF2, NDOR1, ODC1, OR6A2, OR8D4, OVCA2, PDHA1, PDIA2, PLD2, PPM1A, PPP1R17, PPT2, PTGES2, REL, RGS8, RPA3, SHPK, SLC13A4, SLC26A4, SLC2A13, SLC6A16, SLC6A4, SLC9A9, SOAT2, SPX, STAG1, SYT9, TJP1, TMED7, TMPRSS11D, TMPRSS11E, TP53I3, TPM3, TPSD1, TRIM23, TSPYL1, TUBA8, TUBB4A, UGT1A1, UGT2B4, UGT3A2, UPP1, VLDLR, YRDC, ZNF776

Column: FSN3-13-e70239-s001.xlsx-2-Unnamed_73
Genes (113): ABCA12, ABCC12, ABHD5, ACOD1, ADCY8, AGA, AKR1C1, AKR7A3, ALDH1A1, ALDH7A1, APOD, ARF4, ARL11, ASMTL, BTAF1, CA3, CA5A, CARM1, CAV3, CBR1, CCR3, CCR7, CFI, CLDN18, CNOT4, CNOT7, CPT1A, CRABP1, CRELD2, CS, CUBN, CYBB, CYP1A1, CYP2B6, CYP2D6, CYP4F3, DGUOK, DHRS4, DLST, ECI2, EDNRA, EEF1E1, ERCC2, FEV, FKBP11, GIPR, GLUD2, GPAT4, GUCA1C, GZMA, HBD, HHEX, HMOX1, HNRNPM, HOOK2, JUN, KLK11, KMO, KRT4, LDLR, MAP3K10, MMP1, MT-CO1, MYLK3, NMT2, NOTCH1, NUDT7, ODC1, OLR1, PAGE2, PAICS, PARP12, PDE1C, PDHB, PHF1, PI4K2A, PIPOX, PLA2G2D, PLD2, POLR1A, PPIF, PQBP1, PSMA5, PSMD7, PSMD8, PSME4, PTGS2, RALB, RARS2, RGS2, RORC, RPA3, RUSC1, SERPINB3, SLC12A9, SLC26A1, SLC30A3, SLC3A1, SLC45A1, SLC5A12, SP1, SPDEF, SPG7, TNFAIP6, TRPM4, TYR, UBL5, UGT2A3, UGT3A2, UNC45A, UQCRC1, VIPR1, ZC3H10

Column: FSN3-13-e70239-s001.xlsx-2-Unnamed_74
Genes (110): ABL1, ACAT1, ACLY, ACP7, ACTR1A, ADHFE1, AGPS, AIFM3, ALB, ALDH1A1, ALDH2, ALDH5A1, ALOX5, AMPD1, APOL1, APRT, AQP8, B3GAT2, CA9, CALM3, CAPN15, CAT, CATSPER1, CCKBR, CD99, CDH1, CELF3, COMT, CTSK, CXCL8, CYP1A1, CYP1A2, CYP2A6, CYP4V2, CYP4X1, CYP7B1, DLD, EIF3I, EIF4E3, EPHB2, EPHX2, F7, FMO3, GAL, GEN1, GH2, GK5, GNE, GPHRA, GPX4, GSTA1, H2BW1, H3-4, HNRNPD, ICAM3, IL15, IYD, KAT8, KLK12, KRAS, LDHD, LPCAT4, MBNL1, MCM2, MED24, MED8, MT-ATP6, NMBR, NOX4, NPY1R, NR0B1, P2RY2, PALS1, PBX3, PLA2G1B, POLR2C, PPARG, PRSS58, PSMB2, PSMC1, PTGS2, PXDN, RALB, RASD1, RASL11A, RHOBTB1, RND1, RNF10, SCD5, SDR42E1, SHH, SLC1A5, SLC2A10, SLC2A13, SLC3A1, SLCO2A1, SPCS2, SULT1C4, TFRC, TGFBI, TH, TKTL2, TMEM165, TMTC3, TUBA3E, TUBA4A, UGT2B4, UGT2B7, VAMP2, VN1R2

Column: FSN3-13-e70239-s001.xlsx-2-Unnamed_75
Genes (111): AADACL4, ABCA10, ACSM2B, ACTRT3, ADH1B, ADHFE1, AKR1B15, AKR7A3, AMFR, ANOS1, AOC2, ARF3, ARL5A, AXDND1, BPTF, CASP3, CASP7, CAT, CHCT1, CLEC12B, CRY1, CRYZL1, CTSC, CXCL9, CYB5B, CYCS, CYP17A1, CYP1A2, CYP3A43, CYP51A1, DLAT, DPP7, DSG4, EDN1, EPHX2, EXTL1, F2RL1, FANCE, FAT1, FMO2, FOXM1, GIP, GPI, GSR, HBA1, HIF1AN, HK2, HNRNPAB, HPN, HSPE1, IHH, KLK2, LCAT, LIPJ, LRAT, MAPK3, MCM2, MECOM, MED7, MGLL, MMP1, MRPL13, MTNR1A, NCKIPSD, NEK7, NEXN, NIPA2, NMNAT1, NPL, NR0B1, NTHL1, OMP, OR6B1, PAH, PCBP1, PDF, PDXK, PHB2, POLR2C, PRKACB, PSMB5, PTEN, PTGES, RABEPK, RAF1, RHAG, RHOV, RNF122, RNF126, SIRT1, SLC2A7, SLC30A6, SLC47A2, SPEG, SPNS2, SPRTN, SQLE, SRR, STK17A, TCIRG1, TMEM115, TMPRSS11D, TMPRSS11E, TMPRSS9, TOP2B, TRIM11, TRIM23, TUBA3D, TUBB, UGT1A1, UGT1A5

Column: FSN3-13-e70239-s001.xlsx-2-Unnamed_76
Genes (110): AACS, ABCA6, ABCB11, ABHD10, ACOD1, ACOX2, ALDH9A1, ALG10, ALOX5, AP2M1, APEH, ASMTL, CA2, CD163, CDK8, CDS2, CHAT, CLEC2D, CLEC4A, CNNM3, COQ2, CSF1R, CUL3, CYP26C1, CYP2A13, CYP2A7, CYP2W1, CYP4A11, DGKA, DHRS13, DHRS7B, DIRAS2, DMD, ECI1, EPB41L5, ERP27, EYA1, FARSA, GPR85, GPT2, GPX4, GSK3A, H2AC17, H2AC21, HAGH, HBB, HBG1, HES1, HIPK2, HTR3A, ISL1, ISX, KCNJ13, KLKB1, KMO, LCAT, LPO, LTA4H, MAOA, MGMT, MYSM1, NDUFS8, NOS3, NPFFR2, NPW, NTHL1, OCM, OGDH, OR2Y1, PARP1, PCDH11X, PDHA2, PGAM1, PGRMC1, PKD1, PLPP3, PPWD1, PSMA5, PTGIS, QTGAL, RALB, RNPEPL1, RPS9, RTN1, SAMD8, SETD3, SGPP1, SH3GL2, SLC17A3, SLC39A5, SLC5A3, SLC7A13, SLC9A2, SQLE, SREBF2, SRSF3, STRN, SUCLA2, TEAD3, TM7SF2, TMPRSS11D, TMPRSS9, TNFRSF17, TNS3, TTC12, TUBAL3, TUBB4A, UGT1A3, YARS2, ZNHIT2

Column: FSN3-13-e70239-s001.xlsx-2-Unnamed_77
Genes (108): ACTR1A, ACYP1, AGPAT5, AKR1E2, ALB, ALDH16A1, ALOX12, ATP6V0C, BUD23, CASP3, CCND1, CDC73, CDK4, CDK5RAP1, CDKN1B, CEBPD, CES2, CLEC1B, CNOT2, COMT, COX15, CRYZL1, CTBP2, CUL4B, CXCL1, CXCL8, CYB5A, CYP2C18, CYP2F1, CYP3A4, DHX35, DIO2, DIP2C, DNM1, EFCAB7, EIF5A2, FAXDC2, FNTA, FOXD4L4, G6PD, GIP, GLIPR1L1, GPX6, GRPR, GSK3A, GSTA2, H2BC13, H4C11, HBQ1, HEXD, HLA-DQA1, HNRNPA1, IARS1, IGF1, JUN, KIF2A, LEPROTL1, LIPF, LIPJ, MAP4K5, MAPK3, MARCHF9, MBLAC2, MED15, MKI67, MT-ND5, MYBL2, NEK7, NLGN3, NOP58, NPC2, NPEPL1, OPRM1, OXT, PALD1, PARP1, PDSS2, PECR, PLD6, PMPCB, PPIF, PRSS55, PUDP, PYM1, RAP1B, RARB, RARS2, RASD1, RHOBTB1, RSPH6A, RTN2, RYR1, SCD, SCN8A, SGK1, SLC26A3, SLC2A4, SLITRK6, SNRPB, SPECC1, SULT1C3, TATDN2, TMPRSS11D, TOP2A, TTBK1, TXN, UGT2A1, USP12

Column: FSN3-13-e70239-s001.xlsx-2-Unnamed_78
Genes (111): AANAT, ABHD2, ABHD4, ACAD8, ACCSL, ACTR1A, ACVRL1, ADCY1, ALDH18A1, ALDH1A1, ALDH3B2, ALDH7A1, APOB, ARL5A, B3GNT9, CA5B, CA9, CAMKV, CARNS1, CASP3, CCL2, CCR2, CD207, CDKAL1, CFTR, COX10, CYP11B2, CYP1A1, CYP2B6, CYP2R1, CYP4F22, CYP8B1, DHDDS, DHRS4, EGR2, FN1, FOXJ1, GEM, GZMH, HMGCR, HSD17B1, HSDL2, KLK3, KLK5, LDLRAP1, LEPROTL1, LMX1B, MAP3K15, MAPK1, MARCO, MMP1, MTHFSD, MTOR, MTRFR, MYH2, NMNAT1, NOS2, NOX1, NPC1L1, NRAS, NSUN4, OR2W3, OTP, PARP1, PFKFB2, PFKL, PGAM1, PITRM1, PLA2G4B, PLAU, PLD1, PPARG, PRL, PRMT1, PRSS22, RENBP, RHBDF2, RHO, RHOA, RIDA, RPL10A, RPL24, RSAD1, RUNX2, SLC13A5, SLC30A3, SLC47A2, SLC67A2, SLC9A3, SP1, SPAG17, SREBF2, THUMPD1, TIAM1, TJP1, TMPRSS11B, TMPRSS9, TUBAL3, TUT1, TXN, TYW1, UBA7, UBQLN3, UGT1A10, UGT1A7, UGT1A8, UGT2B28, UMPS, VPS13B, WLS, ZDHHC13

Column: FSN3-13-e70239-s001.xlsx-2-Unnamed_79
Genes (111): ABI1, AKR1B15, ALDH2, ALKBH1, ANKRD45, AOX1, ATP6V1E2, AWAT1, BACE1, BAG6, BTF3L4, CABP1, CASP3, CBR1, CCL2, CDK4, CERK, CETP, CHDH, CHP2, CLCNKA, CLEC4G, CLPB, CLTA, CNGB1, COQ3, CYP11A1, CYP39A1, CYP3A4, CYP46A1, CYP4A22, DGKG, DPP9, DTL, EIF5AL1, FAAH, FABP6, FEN1, GLTP, GLUD1, GNAS, GPT2, GRID2IP, GZMM, HAS3, HMGCR, IGF1, ISCA1, KIF18A, LCLAT1, LCTL, LGALS14, LPA, LRTOMT, MAP3K10, MRRF, MT-ND5, MT1H, NDUFS8, NMNAT3, NPFFR1, PAPSS1, PDK3, PEX3, PFAS, PHLPP1, PIN1, PLAU, PLG, PLPP1, PMPCA, POGLUT3, PPM1D, PSMB5, RAB32, RAD51, RASIP1, REN, RERE, RGS1, RHOQ, RHOV, RPUSD3, SERPINC1, SLC1A3, SLC6A18, SLC6A8, SLC7A8, SLC9A5, SLC9B1, SLC9C1, SPTBN1, STX8, TAAR2, TAS2R19, TLR10, TMPRSS2, TPM4, TRAPPC8, TREH, TTLL8, TXNRD2, TYW1, UGT1A4, UGT1A7, UGT2B11, ULK4, VAMP7, XDH, YBX2, ZBTB11

Column: FSN3-13-e70239-s001.xlsx-2-Unnamed_80
Genes (110): AADAC, ACOT13, ACSS3, ACTR1A, ADH1B, AIFM3, AKAP13, ALDH18A1, ALG11, ALOX5, APOB, AQP8, ARL16, ARVCF, ATP5F1D, B3GALT4, BATF3, BCO1, CA2, CASP3, CASP8, CAT, CCDC144A, CDC50A, CDK16, CFI, CIT, CYP1A1, CYP21A2, CYP2A6, CYP4B1, DDX41, DHDH, DIRAS2, DPYS, E2F2, EEF1A2, ENTPD1, ERAP1, FECH, FGF23, G6PD, GLIPR1L1, GPR27, GPX4, GRID1, H2AC1, HMX1, HSF4, HSPB1, IDI2, KCNJ13, KCNK5, KIF2A, LCAT, LCK, LFNG, LIPK, LONP2, MAP3K3, MED7, MRPL13, MT-CO3, MX2, MYLK4, MYO5C, NDRG3, OTC, OTX2, OVCH1, PAPSS2, PDK3, PGC, PHF20L1, PLA2G1B, PLA2G2E, PLEKHA1, PLK5, POLG, PPWD1, PRKG1, PRSS1, PRSS36, PSMC6, RHOBTB1, RPS26, RXRA, SCARB1, SLC25A11, SLC25A5, SLC6A15, SLC9A9, SLC9D1, ST14, STX17, TAAR8, TASP1, TMED3, TMPRSS11A, TMPRSS11D, TPH2, TRIM64B, TYMS, UBA1, UBAC2, UGT1A4, UGT1A8, VAPA, VASN, YKT6

Column: FSN3-13-e70239-s001.xlsx-2-Unnamed_81
Genes (105): ABHD17C, ACAA1, ACACB, ACAP3, ADH7, AGXT, AHSG, AIFM3, AKR1C3, ALDH3A2, AMPD3, AQP10, ARL10, BARD1, BCAS3, CAB39, CASP3, CAT, CD1D, CDK5, CERKL, CFTR, CPNE9, CTSS, CYP1A1, CYP1A2, CYP2A13, CYP2D6, CYP2R1, CYP4B1, DHRS1, DHRS4, DPYD, EDA, ETFB, FAXDC2, FKBP11, FLT1, FOXB1, FZD7, GEN1, GGT7, GIP, GPR37, GRM8, GSTA3, GYS2, HBZ, HDAC11, HMGCR, HNRNPM, HOXA7, HPCA, JMJD7-PLA2G4B, KLK11, MBNL2, MBOAT4, MBTPS2, MSRA, MT-ATP6, MYH11, NAA10, NEK6, NOS3, NRAS, NUP160, OTC, P4HTM, PARG, PITPNM3, PLIN1, PLPP2, PPP3CB, PRMT3, PROKR2, PRSS37, PRSS55, PRSS58, PSKH1, PSMD7, RAB11A, RAB1B, RABL2B, RBP1, RNASEH2A, RPS2, SAE1, SERPINE1, SLC2A8, SLC47A2, SMARCA2, SOX2, SP1, SRD5A3, SSH1, ST14, STOML2, SVEP1, TMPRSS11D, TRH, TUBA1C, UBE2Z, UCP2, UGT2B15, USP28

Column: FSN3-13-e70239-s001.xlsx-2-Unnamed_82
Genes (103): ABCA12, ABCA2, ABCG1, ABHD10, ACAA1, ACBD5, ACSS1, ADAT3, AKR1C1, ALB, ALDOC, ALOX12, ARF3, ARL9, ATP5PO, BIRC5, BPNT2, CA2, CACNA1G, CD209, CFD, CIB4, CLASRP, COLQ, CTSA, CYCS, CYP11A1, CYP2A6, CYP3A5, CYP4F3, CYP4X1, DDX21, EIF4A3, ERO1A, FAT1, FBN1, FMO4, FNTA, FPGS, GALR3, GCG, GK5, GLS, GPR135, GPT, GSTA1, GTF3A, HDAC8, HEY1, HPR, HSDL2, ICAM1, KANSL1L, KCNA1, KLK10, LCTL, LDLR, LIG1, MAK16, MAP2K1, MAPK7, MESD, MMP1, MMP19, MST1, MTRF1L, NACC1, NFU1, NOP9, NSUN5, OR2W3, OR5B3, PCYT2, PHF14, PHKA2, PHLPP1, PMPCA, PON1, PRDX1, RBP5, RDH13, RETN, RHOQ, RHOV, RPL10A, SDR42E1, SEPHS1, SERPINB5, SGPP2, SIRT1, SLC3A2, SLC5A5, SLC6A2, SLC9A6, TMPRSS11B, TNNT3, TRMT1L, TXNDC5, UGCG, UHMK1, WSB1, YBX2, ZNF263

Column: FSN3-13-e70239-s001.xlsx-2-Unnamed_83
Genes (104): ABCA9, ALDH18A1, ALDOB, ANO1, ARF3, ARK2C, ARL1, ARL6IP1, ATP2A3, BAX, CA14, CARS2, CAT, CDK16, CDK8, CFTR, CHRFAM7A, CNGA2, COMP, CP, CRISP2, CRYM, CTRB2, CYP17A1, CYP1A2, CYP27C1, CYP3A4, DARS1, DBT, DDX17, DDX41, DESI1, DHRS7B, DIRAS2, DSG3, ERH, ESD, EXOSC1, FSHR, GAA, GFPT2, GGT7, GLYR1, GNPNAT1, GPT, GTPBP10, GYG2, GZMA, HNRNPD, HSDL2, IARS1, IDI1, IL15, ISOC1, ITPA, JAK3, KIF13B, LACTB2, MAP2K1, MARCHF4, MCM6, ME2, MED29, MINDY1, MLN, MMP16, MPP4, MTHFD2L, MTRFR, MYBL2, MYO7A, NALCN, NR3C1, PAICS, PCBD1, PDXK, PGK1, PLG, POLR3C, PPWD1, PRSS3, PRSS55, PTGS2, PXDN, RAB6A, SAMD8, SIK2, SIRT4, SLC2A13, SLC2A8, SLC47A2, SLC5A6, SPATA20, SQLE, ST20-MTHFS, TCIRG1, TFF1, THY1, TSSK3, UGT1A10, UGT2B4, WNT1, XYLT1, ZDHHC12

Column: FSN3-13-e70239-s001.xlsx-2-Unnamed_84
Genes (100): ABCA2, ABCA5, ABCG2, ADGRL3, AEN, ALB, ALOXE3, AR, ARF5, ARL10, ATL2, ATP5PO, ATP8B3, BHLHE40, C1RL, CA5B, CAT, CCNE1, CDAN1, CFDP1, CNBD2, CWC22, CYB5B, CYP1A1, CYP26C1, CYP2D6, CYP2S1, CYP4A11, DHX35, DHX8, DLST, DPP4, DPYD, DPYSL2, E2F3, EBF3, ERCC4, FNTA, FYN, GPR27, GZMH, HSP90AA1, HSP90B1, HSPE1, IL17RC, JUN, KCNK1, KCNQ1, KDM6A, KLK3, LANCL3, LDHD, LIPJ, MED8, MOCS2, NMNAT3, NOS3, NPY1R, OR52B6, OR6C3, OXCT1, PAICS, PCDHA11, PLA2G1B, PLEK, PRSS38, RAB1A, RABL2B, RAD51, RASL10A, RFT1, RPS6KC1, RXRA, SCD, SDHA, SETD2, SIRT4, SLC22A8, SLC7A1, SLC7A11, SLC9A2, SLC9A4, SNAPC4, SOD3, SP1, SPTLC1, SQOR, SYT10, TEPSIN, TMBIM6, TMPRSS11A, TMPRSS11B, TMPRSS11D, TNFRSF10B, TOP1MT, TVP23A, TXNDC8, UGT2A3, UGT2B28, UGT3A2

Column: FSN3-13-e70239-s001.xlsx-2-Unnamed_85
Genes (100): ABCG2, ACSS3, ADGRL1, AK5, ALDH18A1, ALK, ANKRD1, APEX1, BRMS1, BTF3, CAT, CCKBR, CCNL2, CDK5, CELA3A, CELA3B, CHDH, CHEK1, CRISP2, CRYAA, CTSG, CXCL11, CYP21A2, CYP26B1, CYP3A43, CYP7A1, DBT, DHRS1, DLX6, DNAJC24, DPYS, EEF2, EP300, F7, FBL, FGF2, FOS, GALNT5, GATA1, GBX1, GEN1, GJD2, GK2, GPN3, GPR108, GPR63, H4C3, HEPH, HIBCH, HSPA4L, IDH2, IGF1R, IMPA1, IRX3, KAT8, KCNAB3, KCNF1, LIPK, MAP3K3, MEF2D, MIPEP, MLXIPL, MOGAT1, MRRF, MTIF3, NUDT7, OGA, OR6C6, PCDH9, PFAS, PHLPP1, PLA2G1B, PLG, PRDX6, PSMA4, RACK1, RB1, RBM22, REN, RHOQ, RNASE3, RPE, SELE, SGPP2, SLC2A4, SLC6A20, SLC9A4, SLC9D1, SNCA, SNRNP200, SREBF1, SSTR2, TEX261, TMPRSS11D, TNFSF10, TNFSF13B, TOP2B, UGT1A4, VWA5B1, WEE1

Column: FSN3-13-e70239-s001.xlsx-2-Unnamed_86
Genes (100): ABHD11, ABHD5, ACACB, ACTL9, ADH1B, AKR1B15, ALDH2, ALDH3A2, ALOX12B, ARL1, AXIN2, BAX, CALB1, CALR, CAPN13, CAT, CATSPER4, CELA1, CKMT1B, COQ2, CRYZL1, CUX2, CYB5A, CYP1A2, CYP2C18, CYP4F22, CYP4X1, CYP51A1, DDI1, DLST, EXOG, FGF19, GALK2, GGA2, GLUD2, GPT2, GRIN3A, GYS1, HAGH, HEPH, HPS3, HSPE1, HTR1F, KISS1R, KLK2, LCAT, LDHD, LPCAT2, LYPLA1, MAPK3, MED21, MGMT, MORN1, MRO, MTHFSD, MTNR1A, MTRF1L, NOS3, NPR1, OASL, ODAD2, OR10G7, PDK2, PIRT, PKDCC, PLD1, PLIN2, PMVK, PPM1M, PRCP, PRSS55, PTEN, RASD2, RBBP4, RPL15, RPL19, SCARA3, SELENOF, SERPINB12, SHPK, SLC12A2, SLC16A8, SLC26A7, SLC30A10, SNCA, SPRED3, SPTLC1, SRBD1, SRR, TAB1, TMA7, TMPRSS11A, TMPRSS11D, TNFSF10, TOP2B, TRIM37, TUBB4A, XDH, YARS1, ZNF682

Column: FSN3-13-e70239-s001.xlsx-2-Unnamed_87
Genes (101): ACADL, ACOT4, ACSM5, ADORA2B, ADRA1D, AFMID, ALDH3A2, APRT, AQP1, AQP7, ARL10, ASTL, CALM2, CAMKV, CASP9, CD33, CDC34, CDK18, CDKN1B, CEL, CKMT1A, CLPX, CNGB1, CPLANE2, CRISPLD1, CYB5A, CYCS, CYP1A2, CYP2A6, CYP2W1, CYP3A5, CYP7A1, DBT, DHRS1, DLST, DNAJC25, DOLPP1, EIF1B, EIF2AK3, EIF2S1, FEN1, FES, GH1, GNE, GNRHR, GPR4, GPX4, GSK3A, GYG1, GZMB, HKDC1, HPN, HTR5A, IDH2, IRF6, ISYNA1, ITGA9, KAT5, KLK11, LIG1, LPL, LPO, METAP1, MRPL12, MRPL58, MTOR, MYD88, NNT, NTHL1, OR6C6, PAICS, PCBP3, PDSS1, PIN1, PLCB2, PLPBP, PLPP1, PRDX5, PRKCE, PRSS22, PYCR3, RACK1, RGS2, RIDA, RPS9, RRM2, SCCPDH, SERPINB5, SOX2, SP1, SPX, STEAP3, SULT1C3, TARS2, TOP2A, TSLIG3B, TUBA1C, TUBA8, UBE2W, UGT1A1, VAPA

Column: FSN3-13-e70239-s001.xlsx-2-Unnamed_88
Genes (99): AASDH, ABCA9, ABHD1, ACSS2, ACTBL2, ALDH3B2, APEX2, ATP5PF, BUB3, CASP3, CASP7, CAT, CD1D, CDC6, CDK4, CDK6, CETN1, CHN2, CKS2, COQ5, CXCL8, CYP4F2, CYP4X1, CYP8B1, DLD, DOLPP1, EDN1, EDNRB, EHHADH, ERN2, FARSA, FEN1, FKBP10, FOSB, FOXR1, GHSR, GIN1, GPD1L, GPX1, H2BC5, H3C13, HBD, HDAC4, HEY2, HPGDS, HPR, IFNA16, IFNG, IMPDH2, IRX3, KLK10, KLKB1, LDLRAD3, LIPM, LPA, MARK2, MPC1, NAXE, NOX3, NPFFR2, OLR1, OR4N5, OR8A1, OVCA2, PCBP2, PDE1B, PDE7A, PGP, PIN4, POLR2I, POU3F3, PRKX, PRTN3, PSD3, PSMB4, PXDNL, PYGB, PYROXD2, QRFPR, RAB2A, RAD51B, REM2, SCN1A, SEMA3F, SLC13A2, SLC25A28, SLC6A18, SLC9A2, SPNS3, SPTLC2, TATDN2, TBXA2R, TMPRSS11B, TNFRSF10B, TPM3, TRMT61A, TYR, UBA6, YARS2

Column: FSN3-13-e70239-s001.xlsx-2-Unnamed_89
Genes (100): ABHD12B, ACACB, ACO1, ACSS1, ADGRA3, ADGRG6, AKR1B1, AKR1C3, ALDH3A2, ALDH9A1, ALOXE3, ARL14, AS3MT, BGLAP, CD2AP, CD68, CDK18, CNNM1, CRELD1, CSNK1A1, CTNNB1, CYB5A, CYP24A1, CYP2S1, CYP3A4, DAPK2, DDX18, DHRS4, DHRS7C, DPYSL3, DRD3, ECI1, EDEM2, EIF5A, ELP3, ENDOG, ESD, FDPS, FMO4, GPD2, GPR32, GPT2, GZMM, HAL, HGS, HNRNPA1, HTR1F, IFT88, IL15, IMPG1, JUN, KCNQ5, KLHL8, KMO, KNL1, KRABD2, LCAT, LDLR, LIPN, MAN1A1, MGLL, MLXIPL, MTR, NCAN, ORC2, OTC, PDHA2, PLG, PNP, POLG, POR, POU4F1, PP2D1, PPARG, PRG4, PSMD7, PYY, RAB27B, RASD2, RB1CC1, RRM2, SDHD, SPNS1, SREBF1, SRGN, STYX, SULT1B1, TAF5L, TAS2R39, TAT, TEPSIN, TGDS, TMPRSS9, TNFRSF10A, TNNC2, TPO, TRMU, USP28, VANGL2, WARS1

Column: FSN3-13-e70239-s001.xlsx-2-Unnamed_90
Genes (95): ABCC2, ACAA1, ACLY, ACOT2, ACOX1, ACTL8, ADH1B, ADRA2C, ALB, ALDH8A1, AOPEP, AQP10, ARL14, ARPC1A, BCHE, C1RL, CA13, CARNS1, CAT, CCNG1, CFTR, CLASRP, CNOT4, CP, CPLANE2, CSK, CYCS, CYP1A1, CYP26C1, DCK, DMC1, DPYD, DRD3, DUOX1, ECE1, ENTPD4, ERCC5, ERG28, ERH, FBXL13, FGF19, FKBP10, GADL1, GCG, GLUD1, HBA1, HBG1, HPR, IDI1, LAP3, LDLR, MARCO, MRPL38, MTOR, NAGLU, NOX1, NR1H2, OR10A4, PFKFB2, PGA4, PLA2G2C, PLXNA2, PNPLA7, PPARG, PRKCG, PRKG1, PSKH1, PSMB2, PTGS2, RGS8, RHBDD3, RNF139, RTN4IP1, SCCPDH, SEC22C, SH3BGRL3, SLC25A4, SLC2A6, SLC35D1, SMYD4, SPTLC2, SREBF2, SSTR5, TBXA2R, TECR, TM7SF2, TMPRSS11A, TMPRSS2, TP63, TUBA4A, UBR5, UCK2, UGT1A1, UROD, ZNF514

Column: FSN3-13-e70239-s001.xlsx-2-Unnamed_91
Genes (97): ACOX3, ADH7, AGFG2, ALDH8A1, APOA2, ATP5MF-PTCD1, AZIN2, BAX, CASP9, CBR4, CCND1, CDC73, CHODL, COMT, CTRC, CXCL2, CYP21A2, CYP2C18, CYP7B1, D2HGDH, DCLK1, DDX3X, DPYD, DSP, DTYMK, DUSP21, EIF5A, ENOX2, F11, FLAD1, FN1, GABARAPL1, GALR1, GFRA2, GPT2, GRIK1, GZMH, HSPA1A, IFIT1, ITGB7, KCNJ3, LCK, LEO1, LIG1, LIPN, MAP1B, MCM2, MDH1, MEP1B, MFSD6L, MOCOS, MYD88, NCOA2, NGB, NMRK1, NOS3, OR8A1, OXCT1, PANX2, PARP1, PLA2G1B, PLAA, PLAT, PMM1, POLG, POLR3A, POTEC, PPA2, PPARG, PPIH, PPWD1, PRG4, PRSS1, PRTN3, PSEN1, PTP4A1, RAB24, RAB2A, RAB6A, RASL12, RPLP2, RRM1, RUNX2, RYR3, SLC1A4, SLC47A2, SLC9B1, STAT3, TAC1, TAS2R30, TBL3, TRABD, TRPA1, UGCG, UGT1A1, UGT1A10, WARS1

Column: FSN3-13-e70239-s001.xlsx-2-Unnamed_92
Genes (96): ABCD3, ABHD13, ABHD14A-ACY1, ACO1, ACOT1, ADAM10, AK9, AKR1B10, AKR7A2, ALB, ALDH9A1, ALOX5, APAF1, AQP3, ARL14, ASAH1, ATP12A, ATP6V0D2, AUH, BCAT1, BRS3, BUD23, C8G, CALB2, CDK2, CHRNA2, CPT1A, CRISPLD1, CRYM, CYP1A1, CYP7A1, DBT, DHODH, DIP2B, DPYS, DUSP5, ECEL1, FAAH2, FEN1, FFAR1, GALT, GGT7, GLIPR1L1, GPI, GSTP1, GYG1, HBB, HGF, HHAT, HLA-F, HMOX1, HSPA6, HSPE1, HTR3A, IDH2, IGF2, IL15, KIF4A, LPA, LRTOMT, LSM5, MCM2, NARF, NEK6, NFU1, NRAS, OPRM1, OR2Y1, OVCH1, PDE1C, PLPBP, PRDM6, PRSS37, PSAT1, RALGDS, RHO, RHOH, RYR2, SLC1A3, SLC25A11, SPTBN1, SRR, TAAR2, TBC1D24, TKFC, TLL2, TMPRSS11D, TMPRSS3, TNFRSF10B, TP73, TPO, TPP2, TSSK3, TUBA1B, UBA1, WDR36

Column: FSN3-13-e70239-s001.xlsx-2-Unnamed_93
Genes (97): ACACB, ACADS, ACLY, ACOT7, ACSS1, ACTRT3, ADH1B, AFMID, AIFM3, ANO1, ARHGEF1, ARHGEF26, BAX, BUD23, CASQ1, CAT, CCL28, CCNA2, CDK16, CFD, CLEC18B, CRISP2, CRYZL1, CSF3, CTBP2, CYP1A2, CYP2C9, CYP8B1, DHDDS, DUSP2, ECE2, EDNRA, EGLN3, FMO2, GALK2, GLP1R, GSTA1, GUCY1B1, H2AC14, HHAT, HPR, HSDL1, HSDL2, LTA4H, LYPLAL1, MAPK1, MAPK3, MARK3, MCM2, MET, MRPL58, MUTYH, MYB, NOS2, NOX5, NUDT13, NUDT14, OCM2, ODC1, OSBPL9, OTC, P2RY13, PGPEP1, PHLDB3, POR, PPCS, PRKAG1, PRKG1, PRSS27, PRTN3, PTGIS, PTGS2, RASL12, RING1, RPL19, RRAS, SIRT1, SIRT4, SLC22A25, SLC26A2, SLC30A9, SLC45A3, SLC9B1, STX5, SULT4A1, TESMIN, TFB1M, TPM3, TPSAB1, TRMT61B, TRNAU1AP, TUBB, TXN, TYR, UBE2J1, UGT2B28, ZMPSTE24

Column: FSN3-13-e70239-s001.xlsx-2-Unnamed_94
Genes (93): AASDH, ABCC3, ABCG8, ACACB, ADH7, AKR1C3, ALOX5, APIP, ASMTL, AVPR1A, CAT, CCNA1, CCNE1, CCR7, CHRNB2, CLEC2B, CLPP, COL1A1, COQ5, COX10, CYP2A7, CYP2C18, CYP2D6, CYP39A1, CYP4Z1, ERCC5, ESD, FFAR4, FKBP11, FMO3, FOXL2, GDPD5, GPHRB, GSS, GZMM, HAS1, HMGCS1, HPGDS, HPR, HSDL2, HSPA4, ISCA2, KCNQ4, KDR, LEMD3, LIG1, LOXL1, MAP2K5, MAP3K9, MAPK12, MED8, METAP1, MTOR, MUC6, NR1I2, OR4E2, PDCL2, PFN2, PLA2G2D, PNPLA7, POGLUT1, PPWD1, PRKACB, PRSS3, PSAT1, PSMA5, PTGS2, PTP4A1, RAB7A, RAD51D, RAPGEFL1, RARS2, RGS6, RHOBTB2, RHOH, SEPTIN8, SERPINB9, SLC23A3, SLC2A4, SLC30A1, SLC47A2, SLC9D1, SLCO2A1, SOST, TALDO1, TIAL1, TNF, TOP2A, TXN, UGT1A10, UGT2B11, ZFHX3, ZNF778

Column: FSN3-13-e70239-s001.xlsx-2-Unnamed_95
Genes (89): ABCC1, ACSS2, ADH4, AKR1B15, AKR1E2, ALB, ALDH9A1, ALG5, ALPG, AOX1, ARL4D, ATP13A1, BAZ1B, CARNS1, CARS1, CCND1, CDC50A, CDK2, CHD7, CMBL, CTRB2, CYB5A, CYP21A2, CYP2W1, CYP3A43, DHCR7, DPYS, DRD3, ECI2, ELAC1, EPHA2, ERAP1, FLAD1, FOSB, GCG, GPR3, GPT, GPX1, GSTA2, HBS1L, HBZ, HMGCS2, HSBP1, HSPA5, HTRA2, IGF1, IRF2BPL, ISYNA1, KYAT3, LIPN, MBTPS2, METAP1D, MLF1, MMP9, MRPS10, NDUFS1, NPY1R, NT5E, OGDHL, OR2L3, OVCH1, PARL, PDHB, PLA2G5, POLR3A, POLR3B, POU3F2, PPP3CB, PRPF40A, PRRX2, PRSS33, PRSS53, RFC3, RIPK2, RNF103, RRAS, SLC2A7, SLC35D1, SLC6A3, SMAD4, STEAP4, TCF7, TEAD3, TMPRSS11D, TRIP6, UGT2B15, VARS2, VASP, WDR33

Column: FSN3-13-e70239-s001.xlsx-2-Unnamed_96
Genes (89): ABCG8, ACACB, ADH6, ADPRM, AGPS, ALB, ALDH18A1, ALDH8A1, ARRDC4, ASAP2, BCKDHB, BLMH, C4BPA, CACNA1A, CAT, CCL21, CDC73, CDK4, CHD7, CLEC12B, CNOT2, CRYZL1, CYB5A, CYP11B2, CYP17A1, CYP1A1, CYP27B1, CYP2A6, DBF4B, DPYSL2, ECE1, FAR1, FLAD1, FLT1, FNTA, FOXD4L3, G6PC3, GIP, GOT1, GPLD1, HSD3B7, HSPA13, KCNQ1, KIF18A, LMBRD1, LMNA, LPL, LVRN, MBNL2, MED13, MIP, MRPL51, NGFR, OLAH, PITRM1, PMPCA, PNCK, POLR3B, POMT1, PROK2, PRSS38, PRSS48, PUS3, PVALB, RB1, RDH5, REN, RFC5, RHOB, RHOBTB2, RPE65, SIGMAR1, SLC17A3, SLC36A2, SLC9A5, SPTLC1, SRMS, STYXL1, TCTA, TESK2, TMPRSS11D, TPH1, TRUB1, UGT1A1, UGT1A10, UGT1A7, UROD, VCPIP1, VTN

Column: FSN3-13-e70239-s001.xlsx-2-Unnamed_97
Genes (89): ABCC12, ACACB, AHCY, AIFM3, AKR1C3, AKR7A3, ALB, ARL5B, ASTL, ATG4B, ATP5PO, CALML4, CCKBR, CCND1, CCZ1B, COL23A1, CRB2, CUX2, CYB5B, CYCS, CYP1A1, CYP2B6, DCLK3, DNPEP, ECHDC2, ECI1, EEF1E1, ELOVL4, ENTPD7, EPX, ERAS, F11, FA2H, FGF20, FGF4, FOXF1, GAD1, GAPDH, GATA6, GLUD2, GOT1, GYG2, HLA-DQA2, HRK, HSD17B13, ISX, KIT, LNPEP, LRTOMT, MAP2K2, MYD88, NCOA2, NOS2, NR1D2, NTHL1, OR6B1, OR8A1, P2RY14, PDSS2, PLAAT1, PMM2, PNPLA6, POLQ, PPAT, PRSS3, PRSS8, RAB36, RGS18, RHOB, RPL3L, RRM2, SEC61A2, SERPINB13, SLC2A6, SLC30A4, SLC37A2, SLC3A1, SLC6A3, SREBF2, TAF10, TFPI, TIE1, TUBA8, TXNDC2, UBE2D4, UBE2G1, XYLB, ZNF35, ZNF439

Column: FSN3-13-e70239-s001.xlsx-2-Unnamed_98
Genes (90): ABCA1, ABCC1, ABHD17C, ACADS, ACLY, ADAM10, AIMP2, AKR7A2, ALG1, CCL2, CELA3A, CHD8, CLDN10, CLEC2D, CORIN, CTSG, CYP2A6, CYP3A4, DHRS1, DPP10, ENO1, ERAS, FARSA, FFAR1, FKBP7, GABBR2, GLB1L3, GPN3, GPT, GRPR, GUSB, HGF, IARS1, IDH2, IFIT1, KIF4A, KISS1R, KLB, KMO, KRT71, LIPF, LONP2, MED27, METTL5, MPHOSPH8, MRRF, MSRA, MTHFSD, NAALAD2, NTNG1, OR6B1, OTC, OXNAD1, OXT, P4HB, PACRG, PCDHA1, PDHX, PEMT, PFKP, PITPNM2, POU2F3, PRDX5, PSCA, PSMB10, PWP1, RABGGTB, RARA, RHOBTB3, SCLY, SEC11C, SESN2, SLC37A1, SLC43A1, SLC7A5, SOX9, SP4, SRSF10, STRN, STYK1, TALDO1, TYR, UBE2K, UGT1A7, VLDLR, VTN, WDR88, ZFP36L2, ZHX2, ZNF184

Column: FSN3-13-e70239-s001.xlsx-2-Unnamed_99
Genes (90): AASDH, ABCG1, ABCG2, ACAD8, ACOD1, ADCY10, ALG5, ALOX15B, AQP1, AQP3, ARL4D, ASMT, ATR, BAZ2B, BRK1, CA2, CASP3, CAT, CELA1, CELA3A, CER1, CHST3, CNGB3, CRPPA, CYP11A1, CYP2A7, CYP2C19, CYP3A4, CYP4X1, DHTKD1, DNAJA3, DPYSL2, DUSP19, EHHADH, F12, FIS1, FLAD1, GAD1, GNL2, GPT, GPT2, H1-1, HMGCLL1, HMGCS1, IL15, INSIG1, IYD, KPNB1, LPL, MMP15, MSMO1, NFU1, NPAS2, NPR2, OR6C76, OXCT1, P2RY14, PNPLA7, POU4F2, PPM1B, PRSS27, PSMA4, PTGFR, PTGIS, PTPN1, RACK1, RB1, RERG, RGPD4, RHBDD3, RHOBTB3, RND2, RPE, RUSC1, SI, SLC22A7, SLC30A8, SLC7A8, SLC9A3, TGFB1, TMPRSS11D, TMPRSS12, TPH2, TRNAU1AP, USP6NL, VAMP3, VPS13B, WARS1, WDHD1, YIPF7

Column: FSN3-13-e70239-s001.xlsx-2-Unnamed_100
Genes (88): AADACL4, ABCE1, ACSL5, ADCY8, AKR1C2, ALB, ALDH2, ALOX15B, ANGPTL4, ARF4, ARL4D, BRWD1, CALCA, CAPN2, CAPNS2, CASR, CAT, CCL2, CDC27, CELA1, CETN1, CLEC4A, CLXN, COMP, CRISPLD1, CYP1A1, CYP2S1, CYP4A11, DGKE, E2F1, F11, FADS3, FGFR2, GDPD2, GEN1, GNAI3, GNRHR, GOT1L1, GPR37, GPT, GRP, HDAC5, HHAT, HMGCS2, HMOX1, HRH1, HSD3B1, HSPE1, LANCL2, LIG1, LTA4H, MACROH2A1, MAP2K1, MED15, MFSD1, NDUFS2, NKX1-1, NME7, OPN3, OR10G3, PHEX, PIK3CA, POR, POU2F2, PRSS22, PRSS55, PSTPIP1, RBP2, REN, RFC3, RHOG, RNPEPL1, SDHA, SLC13A3, SLC16A8, SLC6A17, SLC9C1, SNRPD1, SPI1, SSTR5, STARD3, SULT1C3, TACR1, TMPRSS9, TUBA4A, UBE2E2, UBQLN4, UGT1A1

Column: FSN3-13-e70239-s001.xlsx-2-Unnamed_101
Genes (89): ABCF3, ABCG2, ABHD17B, ACOD1, ACSM6, ALB, ALG2, AMT, ASF1B, ASGR1, BRPF3, BRS3, CAT, CD1D, CES3, CHD8, CHKA, CNOT2, CXCL3, CYB5R1, CYP2B6, CYP2U1, DAPK2, DHRS7C, DNMT1, DPP6, FABP2, FAXDC2, FICD, FTMT, GBE1, GCLM, GGT5, GHSR, GPKOW, GPN3, GPR39, GPX2, GSTA1, GZMB, HPGDS, HSD17B3, ISL1, KRTAP1-3, L3HYPDH, LCT, LONP2, MAGOH, MAP3K7, MBOAT4, MED24, MX2, NEK6, NOXRED1, NPAS2, NPEPPS, NPY1R, NR6A1, OGDH, OTC, PCYT1B, PDHB, PEBP4, PFAS, PLPP3, POR, PPP3CA, PRSS22, PRSS53, PSMG4, PTGER4, RALA, RB1, RDH11, RXRA, SCARA3, SH2B1, SKAP2, SLC25A4, SLC9A6, SLC9C2, SPATA21, SQOR, TBL1XR1, TGFB1, TOP2B, TRIO, UGT1A7, UQCRC1

Column: FSN3-13-e70239-s001.xlsx-2-Unnamed_102
Genes (87): ABCG2, ACLY, ACSS1, AKR1C3, ALDH18A1, ALOX15B, AMPD1, AMT, AQP3, ARL4D, ASTN1, ATP6V1B2, BAZ2A, CAT, CCNB1, CLEC1B, CLEC6A, CS, CXCR2, CYP26B1, CYP2C18, CYP39A1, CYP4F2, DESI1, DNAJB6, ECHS1, ETF1, ETFB, FDPS, FKBP4, FLOT2, FOXC1, GFPT2, GGT5, GLS, GPX8, HABP4, HBA1, HBB, HSD17B7, IMMP1L, LTA4H, METAP1D, MYO5A, NAALADL2, NCAN, NME4, NPC2, OPRM1, OR10D3, OR14C36, OSBPL7, P4HB, PCDHA4, PCYOX1L, PDIA2, PEX11A, PLAAT2, PROKR2, PSMA1, PSMB4, PSMD2, PSME3, PUDP, PYROXD2, RAB9B, RAD51C, RFC5, RHOG, RIT2, S1PR5, SLC22A6, SLC61A1, SLC6A3, SLC9A9, SOD3, SRSF4, TKTL2, TMPRSS11B, TOP2A, TUBA1A, TVP23C, UBIAD1, UGT1A1, VAPB, WDFY2, ZSWIM5

Column: FSN3-13-e70239-s001.xlsx-2-Unnamed_103
Genes (85): ACAA1, ACACB, ACMSD, ACSS2, AKR1B10, ALDOB, ALG5, ALLC, ALOX15B, ANO5, APP, ARF5, ARL6, ATP11C, ATP6V0C, BCAT1, BLK, C1RL, CASP7, CBR4, CCNA2, CFH, CIB4, CLASRP, CLCN2, CLTA, CNOT2, CRMP1, CYB5R4, CYP1A1, CYP21A2, CYP2R1, CYP3A5, CYP8B1, DKK4, DNAH9, E2F1, EPHA3, GABRA4, GK2, GLDC, GPR18, GPT2, GSK3B, HAS2, HDHD3, HP, HSPA12B, IDH2, ISOC2, ITGB5, KCNT1, KIDINS220, LMAN1, MED26, MED29, MED4, MEP1A, MNX1, NCEH1, NDUFS8, NFKBIB, NOX4, OXCT1, P2RY2, PAX4, PLG, PNPLA7, POU4F3, PPM1N, PYGL, PYGM, RGS14, SERPINB1, SLC3A1, SLC75A1, SNAPIN, SRD5A1, SRSF10, SRSF3, SSTR1, TGS1, TOP2A, TUBA1B, ZC3H12C
